Paper: PMC3943925
Gene lists read by software from the paper's tables and supplementary files (Rummagene). Names were converted to human gene symbols, whatever the organism studied; row order is not kept.

Column: v1.xml-Table_3-Gene
Genes (5): KCNE1 KCNH2 KCNJ2 KCNQ1 SCN5A
